Paper: PMC6816142
Source: Rummagene, which extracts columns of genes from supplementary tables. Genes are given as human symbols even where the study used another organism, and not in the table's order.

Column: mmc1.docx-0-Gene_Symbol
Genes (12): ABCC2, CYP2C18, CES1, CYP2C9, GSTA5, CYP2B6, CYP2C8, SULT2A1, ALDH1A1, ABCB1, MDM2, CYP2C19

Column: mmc1.docx-1-Gene_Symbol
Genes (6): ABCC2, RXRB, CCND1, ALDH1A1, ABCC4, GSTA1
